Gene lists read by software from the paper's tables and supplementary files (Rummagene). Names were converted to human gene symbols, whatever the organism studied; row order is not kept.

Genes (26): FAT1, GAPVD1, ANLN, COQ8B, ANKFY1, EMP2, COL4A6, COL4A3, ARHGAP24, DGKE, INF2, AVIL, CUBN, COQ2, DLC1, APOL1, DAAM2, COL4A4, COQ6, GON7, CRB2, ACTN4, CDK20, CD2AP, COL4A5, ARHGDIA
Column: mmc1.pdf-0-Official_gene_symbol

Genes (28): LAMA5, NFKB2, KANK1, OSGEP, NUP93, MYO1E, NPHS2, NUP133, KIRREL1, MAGI2, MYH9, PAX2, LMX1B, KANK2, NPHS1, NEU1, KANK4, ITGB4, NUP107, ITSN2, PDSS2, ITSN1, NUP160, LAMB2, NUP205, MAFB, KAT2B, LAGE3
Column: mmc1.pdf-1-ITGA3

Genes (17): TTC21B, WDR73, YRDC, SCARB2, TP53RK, TRIM8, XPO5, SGPL1, SMARCAL1, PTPRO, WDR4, PODXL, TNS2, TRPC6, TBC1D8B, WT1, TPRKB
Column: mmc1.pdf-2-PLCE1

Paper: PMC11101813
